Paper: PMC12075822
Source: Rummagene, which extracts columns of genes from supplementary tables. Genes are given as human symbols even where the study used another organism, and not in the table's order.

Column: 42003_2025_8106_MOESM4_ESM.pdf-114-IL-12p70; 42003_2025_8106_MOESM4_ESM.pdf-127-Diet_Route
Genes (8): IL17A IL5 IL2 IL4 IL22 IL6 IL18 TNF

Column: 42003_2025_8106_MOESM4_ESM.pdf-118-Targets
Genes (10): IL17A IL10 IL4 IL2 TNF IL22 IFNG IL18 IL5 IL6

Column: 42003_2025_8106_MOESM4_ESM.pdf-120-WN_Ctrl; 42003_2025_8106_MOESM4_ESM.pdf-122-Route
Genes (5): IL6 TNF IL5 IL4 IL22

Column: 42003_2025_8106_MOESM4_ESM.pdf-120-IL-2
Genes (6): TNF IL22 IL4 IL6 IL5 IL2

Column: 42003_2025_8106_MOESM4_ESM.pdf-121-Effect
Genes (5): IL10 IFNG IL17A IL18 IL2

Column: 42003_2025_8106_MOESM4_ESM.pdf-123-Factor_Effect
Genes (6): IL17A IFNG IL22 IL18 IL2 IL10

Column: 42003_2025_8106_MOESM4_ESM.pdf-125-WN_Ctrl_-_MN_Ctrl
Genes (6): IL22 IL4 IL5 IL2 IL17A IL18
